Paper: PMC10318708
Gene lists read by software from the paper's tables and supplementary files (Rummagene). Names were converted to human gene symbols, whatever the organism studied; row order is not kept.

Column: 40104_2023_Article_886.pdf-14-PFKM
Genes (5): A4GALT, PINK1, PKM, PYGL, SLC5A1

Column: 40104_2023_886_MOESM3_ESM.docx-0-Gene
Caption: defined [22] using the 2–ΔΔCt. Information on all the primers is summarized in Table S**3**  Additional file 3: Table S3. Details of primers involved in qPCR
Genes (25): APOB, BNIP3, CD36, FAS, G6PC1, HK2, HMGB1, IL2, IL6, MFF, NLRP3, OPA1, PC, PCK2, PFKM, PINK1, PKM, PNPLA2, SLC27A1, SLC2A1, SLC2A2, SLC2A4, SLC5A1, TJP1, TLR4
